Gene lists read by software from the paper's tables and supplementary files (Rummagene). Names were converted to human gene symbols, whatever the organism studied; row order is not kept.

Genes (5): CXCL1, CXCL6, CXCL2, CXCL3, CXCL5
Column: jcmm0015-0756.nxml--Gene
Caption: each gene were designed with the Primer 3 software. Primer sequences are summarized in **Table 2**  Primer sequencesCXCL1CXCL2CXCL3CXCL5CXCL6

Paper: PMC3922664
